Paper: PMC8935781
Gene lists read by software from the paper's tables and supplementary files (Rummagene). Names were converted to human gene symbols, whatever the organism studied; row order is not kept.

Column: 13039_2022_582_MOESM1_ESM.docx-0-Gene
Caption: embryos, probably in a gene-dependent manner, rather than chromosomal size dependent only (Additional file **1**)  Additional file 1. Description of the accurate analyzed region in each tested gene
Genes (32): CPT2, TSC2, KCNQ1, PKHD1, MMD, BCKDHA, SALL1, PRNP, PAX3, MSH2, MNX1, PMP22, CD2AP, MCOLN1, FANCA, TWIST1, GBA1, COL4A3, ASPA, PKD1, IHH, EARS2, CFTR, FMR1, ABCA4, CACNA1A, CCM2, DMPK, CDH1, RBM8A, PHEX, TP53
